Paper: PMC9886283 (part 172 of 238)
Gene lists read by software from the paper's tables and supplementary files (Rummagene). Names were converted to human gene symbols, whatever the organism studied; row order is not kept.

Column: Table1.XLSX-target_module_dn_symbol-Unnamed_129
Caption: Click here for additional data file
Genes (2448): A2M AAAS AAR2 AARS1 AATF ABCA1 ABCB6 ABCC3 ABCD2 ABCE1 ABCF1 ABCF2 ABCF3 ABCG4 ABHD5 ABI3BP ABL1 ACACA ACAD8 ACAN ACBD3 ACE2 ACKR4 ACLY ACOT11 ACOT7 ACOT8 ACOX2 ACOX3 ACP1 ACSL3 ACSL4 ACTB ACTN3 ACTR1A ACTR2 ACTR8 ACVR1 ACVRL1 ADAM10 ADAM11 ADARB2 ADGRB3 ADGRL1 ADGRL4 ADH1C ADI1 ADISSP ADM ADM2 ADO ADPRM ADSL ADTRP AEBP1 AFF1 AFTPH AGA AGAP2 AGBL2 AGO4 AGPAT5 AHCYL1 AHNAK AHNAK2 AIDA AIMP1 AIMP2 AK1 AKAP12 AKAP3 AKAP5 AKAP6 AKAP7 AKR7A2 AKR7A3 ALAS1 ALCAM ALDH9A1 ALDOA ALG5 ALG6 ALKBH1 ALOXE3 ALPK1 ALPL AMD1 AMIGO2 AMPD2 AMZ2 ANAPC10 ANGPTL2 ANKEF1 ANKH ANKHD1 ANKRA2 ANKRD27 ANO3 ANOS1 ANP32B ANP32E ANXA5 ANXA7 ANXA9 AOC3 AP3B1 AP4E1 APAF1 APBB2 APBB3 APC APH1B APLNR APLP1 APMAP APOBEC3G APOL3 APOLD1 APOO APOOL APP APRT AQP1 AQP4 ARC AREL1 ARF1 ARF6 ARFGAP3 ARFIP2 ARG2 ARHGAP1 ARHGAP10 ARHGAP19 ARHGAP32 ARHGAP33 ARHGAP5 ARHGDIA ARHGDIG ARHGEF11 ARHGEF16 ARHGEF2 ARID4A ARID4B ARID5A ARIH2 ARK2N ARL15 ARL2 ARL4C ARL6IP1 ARMCX1 ARMCX4 ARNT ARNT2 ARPC1A ARPC1B ARPC4 ARPC5L ARPP19 ARSA ARSF ASAP3 ASB13 ASCC1 ASCC3 ASH2L ASL ASMTL ASNSD1 ASPH ATAD2 ATAD3A ATAT1 ATF1 ATF2 ATF4 ATF6B ATMIN ATOX1 ATP10D ATP11B ATP2B3 ATP5F1B ATP5F1E ATP5IF1 ATP5MC1 ATP5MC3 ATP5MJ ATP5PD ATP6V0D1 ATP6V0E1 ATP6V1D ATP7A ATPAF2 ATR ATRNL1 ATXN1 ATXN7 ATXN7L3B AURKA AURKAIP1 AVPR1A AXL AZIN1 B2M B3GALT2 B4GALT3 B4GAT1 B9D1 BAALC BACE2 BAD BAG2 BAG3 BANF1 BARD1 BASP1 BATF3 BAZ2A BBS9 BCAN BCL10 BCL2L13 BCL6 BCL7B BCL7C BCL9 BCLAF1 BDH2 BDNF BECN1 BEND5 BET1L BFAR BFSP1 BHLHE41 BICD1 BID BIN1 BIN2 BIRC5 BLCAP BLMH BLTP3B BLVRA BMP6 BMS1 BNIP3L BOP1 BPHL BPNT2 BRD3OS BRD4 BRD8 BRINP1 BRIP1 BRSK2 BRWD1 BTBD8 BTG1 BTN2A1 BTN3A2 BTRC BUB1 BUB1B BUB3 BUD23 BUD31 BZW1 BZW2 C1QBP C1S C1orf159 C2 C2CD3 C2orf68 C5AR1 C5orf15 CA4 CAB39L CACFD1 CACNA1G CACNA1I CACNB4 CACNG2 CACYBP CADPS2 CALU CALY CAMKK2 CAMKV CAMSAP2 CANT1 CAP1 CAPN11 CAPN6 CAPRIN1 CARF CARM1 CASC3 CASK CASP1 CASP5 CASP6 CASP9 CAT CBFA2T2 CBLN1 CBR3 CBX3 CBY1 CC2D1A CCDC121 CCDC186 CCDC86 CCDC92 CCIN CCK CCN1 CCN2 CCNA2 CCNB1 CCNB2 CCND1 CCND3 CCNG1 CCNG2 CCNI CCNT1 CCR2 CCR4 CCR5 CCT3 CCT7 CD151 CD180 CD226 CD248 CD27 CD320 CD40 CD59 CD79B CD81 CDC123 CDC25A CDC25B CDC34 CDC42 CDC42BPA CDC42EP4 CDC6 CDC7 CDCA3 CDH8 CDIP1 CDK1 CDK12 CDK13 CDK2 CDK2AP1 CDK3 CDK4 CDK5R2 CDKL1 CDKN1C CDKN2AIP CDT1 CEBPA CEBPB CEBPD CEMIP2 CENPF CENPO CEP112 CEP15 CEP295 CEP55 CEP63 CFH CGREF1 CHCHD3 CHD1L CHD5 CHERP CHIC2 CHMP2B CHMP3 CHMP5 CHORDC1 CIB1 CITED2 CKAP2 CKAP5 CKMT2 CLBA1 CLCN7 CLDN10 CLDN5 CLEC4A CLEC5A CLIC1 CLIC4 CLINT1 CLIP2 CLIP3 CLIP4 CLPTM1 CLTC CMA1 CMC2 CMKLR1 CMPK1 CMTM6 CNDP2 CNGA1 CNNM2 CNOT7 CNOT9 CNTN1 COA1 COA3 COASY COCH COG2 COIL COL1A1 COL4A3 COL8A2 COL9A2 COL9A3 COLEC11 COMMD4 COMMD9 COPB1 COPE COPS3 COPS6 COPS7A COQ3 COQ4 CORO1C COX11 COX15 COX5A COX5B COX6A1 COX6B1 COX8A CPD CPE CPEB3 CPLANE1 CPNE3 CPOX CPSF6 CPSF7 CRABP2 CRAT CRBN CRHR1 CRISP2 CRK CRLF3 CROCC CRTC3 CRY2 CRYBG2 CRYL1 CRYZ CSDC2 CSE1L CSF1R CSF3 CSGALNACT1 CSNK1D CSNK1G1 CSRNP3 CSTF2 CTBS CTDNEP1 CTNNAL1 CTNNBIP1 CTNND1 CTPS1 CTPS2 CTSB CTSW CTTN CUBN CUL7 CWF19L1 CXCL10 CXCL8 CXCR3 CYB5R2 CYBA CYCS CYLD CYP11A1 CYP19A1 CYP1B1 CYP4F11 CYP51A1 CYTH2 CYTH4 DAD1 DAGLA DAPK2 DBF4B DCAF1 DCN DCPS DCTD DCTN2 DCTPP1 DCUN1D2 DCXR DDB2 DDIT3 DDIT4 DDN DDX17 DDX25 DDX39A DDX46 DDX50 DDX54 DECR1 DEK DENND1B DENND4C DENND6B DENR DFFA DGCR2 DGUOK DHCR7 DHFR DHODH DHX30 DHX32 DHX8 DIO3 DIRAS3 DKC1 DKK1 DKK2 DLC1 DLEC1 DLG1 DLG2 DLG3 DLGAP5 DNAJA1 DNAJA3 DNAJB1 DNAJB5 DNAJB6 DNAJC11 DNAJC17 DNAJC28 DNAJC4 DNAJC8 DNAL4 DNASE1L1 DNM1L DNM3 DNMT1 DNPEP DPP4 DPY19L1 DPYSL2 DRAM1 DRAP1 DRC11 DRC3 DRC9 DRICH1 DSC3 DSCC1 DSN1 DSTYK DTX4 DTYMK DUS1L DUS4L DUSP5 DUSP8 DUT DYM DYRK4 DZIP1 EBP ECH1 ECI2 EDIL3 EDNRB EEF1A1 EEF1A2 EEF1B2 EEF1D EFHD2 EFL1 EFR3B EGLN3 EHD2 EHHADH EIF1 EIF1B EIF2B4 EIF2D EIF2S1 EIF2S2 EIF3B EIF3D EIF3F EIF3H EIF3I EIF3J EIF3K EIF3L EIF3M EIF4A1 EIF4A3 EIF4B EIF5 EIF5A ELAVL1 ELAVL3 ELF1 ELF5 ELK3 ELOVL1 ELOVL4 ELP1 EMC7 EMC8 EMC9 EMCN EMID1 EMILIN1 EML4 ENDOU ENO1 ENTPD7 EPB41L4B EPB41L5 EPHA4 EPHA5 EPHB1 EPHB6 EPHX1 EPM2A EPRS1 ERAL1 ERBB4 ERC1 ERC2 ERCC6L ERCC8 ERGIC2 ERGIC3 ERH ERICH1 ERN1 ERO1B ERP29 ESD ESM1 ESPL1 ESRRA ETF1 ETFB ETFDH ETNK2 EVI2A EVL EWSR1 EXD2 EXOC3 EXOSC8 EXOSC9 EXPH5 EXT1 EZH2 F12 FAHD2A FAM120A FAM168B FAM171A1 FAM216A FAM222B FAM53B FAM53C FANCE FANCG FANCI FASN FASTKD2 FASTKD4 FASTKD5 FAU FBRS FBXL18 FBXL7 FBXO38 FBXO7 FBXW2 FCGR2B FCGRT FDFT1 FGD2 FGF13 FGF7 FGFBP1 FGGY FH FHIT FHL5 FHOD3 FICD FKBP10 FKBP11 FKBP14 FKBP1B FKBP3 FKBP8 FLNB FLOT2 FLRT1 FLRT3 FLT1 FMNL1 FMO2 FN3KRP FNBP1 FOSL1 FOXE1 FOXF1 FOXI1 FOXJ2 FOXK2 FOXM1 FOXN1 FOXRED2 FRMPD1 FTL FTO FUT6 FZD1 G3BP1 G3BP2 G6PC3 G6PD GAB1 GABBR1 GABPB1 GABRB3 GABRD GABRG3 GADD45GIP1 GAGE1 GAK GALE GALK2 GALNT2 GALT GAMT GAN GAR1 GATD3 GBE1 GCNT1 GDAP1 GDE1 GDI2 GEMIN4 GET3 GFER GFUS GGCT GGNBP2 GGT5 GIMAP5 GINS1 GINS2 GIPC1 GJA1 GJA5 GLG1 GLOD4 GLRB GLRX2 GLRX3 GLT8D1 GMEB2 GMFB GMIP GMNN GMPPA GNA11 GNA14 GNB1L GNB2 GNE GNG3 GNG5 GNL3 GNS GOLGA2 GOLGA4 GOLPH3L GOLT1B GOSR2 GOT1 GOT2 GP5 GPATCH2L GPATCH8 GPC1 GPI GPKOW GPLD1 GPR132 GPR143 GPR183 GPR37L1 GPR87 GPRASP1 GPS1 GPX2 GRB14 GRB7 GREM2 GRHPR GRIK1 GRK4 GRK5 GRM3 GRP GRTP1 GSDMB GSDMD GSPT2 GSS GSTM2 GTF2E2 GTF2H5 GTF3A GTPBP8 H1-10 H2BC11 H2BC12 H2BC21 HADH HARS1 HAT1 HBP1 HBQ1 HCFC1 HDAC2 HDAC3 HDAC4 HDAC5 HDAC6 HDAC7 HDAC9 HDGF HEATR3 HEMK1 HERPUD1 HES2 HEXB HEY1 HGD HGF HGH1 HGS HIC1 HIF3A HINFP HK1 HLA-DPA1 HLA-DQB2 HLA-E HLF HMGB1 HMGB2 HMGB3 HMGCS1 HMGN2 HMMR HNRNPA0 HNRNPA1 HNRNPA2B1 HNRNPA3 HNRNPD HNRNPF HNRNPH1 HNRNPK HNRNPU HNRNPUL1 HOXA10 HOXD3 HPF1 HPRT1 HRC HS3ST1 HS3ST3A1 HSBP1 HSD17B14 HSF2 HSF4 HSP90AA1 HSP90B1 HSPA12A HSPA5 HSPA8 HSPB1 HSPB3 HSPD1 HSPG2 HTN3 HTR1E HTRA2 HYAL4 HYI IARS2 IBTK ICAM5 ICMT IDO1 IDS IFIH1 IFNGR1 IFRD2 IFT27 IFT74 IGF2R IGFBP3 IGFBP4 IKZF3 IL11 IL1R1 IL23A IL36R IL36RN ILK IMPA1 IMPA2 IMPDH1 IMPDH2 INA ING3 ING4 INHBA INHBB INPP4A INPP5D INPP5E INPP5K INPPL1 INSIG1 INTS11 INTS15 INVS IPCEF1 IQCE IQCK IQGAP1 IRAK1 IRF6 IRF9 IRS2 ISOC1 ITGA3 ITGAE ITGB1BP1 ITGB2 ITGB4 ITGB5 ITGB8 ITIH3 ITM2B JADE1 JAG1 JAK1 JMJD6 JPT1 JTB KANSL2 KAT2A KBTBD4 KCNB1 KCNC1 KCND1 KCND2 KCNG1 KCNIP2 KCNJ3 KCNK10 KCNK3 KCNMA1 KCNMB1 KCNMB4 KCNN3 KCTD14 KCTD2 KDELR2 KDM1A KDM2A KDM3A KDM3B KDM4A KDR KHDRBS1 KHDRBS2 KHK KHNYN KIAA0319 KIF17 KIF18B KIF1B KIF3C KIFAP3 KIFBP KIFC1 KIRREL1 KLF10 KLHL2 KLHL22 KLHL29 KLHL36 KLRD1 KMT5B KNOP1 KPNA2 KPNA3 KPNA6 KRT31 KRT37 KRT7 KRT8 KYAT3 L3MBTL1 LAMA4 LAMB1 LAMB2 LAMB4 LAMC2 LAPTM4B LARGE1 LARP6 LASP1 LATS1 LBP LBR LDB1 LDHB LDOC1 LEP LFNG LGALS1 LGALS4 LHX2 LIAS LIMS1 LIMS2 LIPG LMAN2 LMAN2L LMBRD1 LMNB2 LPAR3 LPCAT4 LPP LRBA LRCH3 LRIF1 LRP10 LRPAP1 LRRC15 LRRC17 LRRC23 LRRC32 LRRC40 LRRC42 LRRC49 LRRC59 LRRFIP1 LRRK1 LRRN2 LSG1 LSM3 LSM4 LSM5 LSM6 LSM7 LSR LST1 LTBP4 LUC7L2 LY6G6C LYPLA1 LYRM4 LZTFL1 MAD2L1 MAFB MAFF MAFG MAGED2 MAGI2 MAGT1 MAK16 MAN2C1 MANF MAP1LC3B MAP2 MAP2K3 MAP2K7 MAP3K11 MAP3K6 MAP3K7 MAP3K9 MAPK1IP1L MAPK7 MAPRE3 MARCKS MARCKSL1 MARK2 MARK4 MAT2B MAU2 MAZ MB MBNL1 MBTPS1 MC4R MCFD2 MCM10 MCM2 MCM4 MCM5 MCM6 MCM7 MCRS1 MCTS1 MCUB MDC1 MDH1 MDH2 MDM4 MEAF6 MECP2 MECR MED21 MED7 MED8 MEIS2 MELK MEN1 MEST METAP2 METRN METTL17 METTL3 MFAP2 MFHAS1 MFSD1 MGA MICALL1 MID2 MIF MINPP1 MIS18A MKI67 MKKS MKNK1 MKRN2 MLANA MLH1 MLPH MLST8 MLX MLXIP MMP28 MMP9 MMRN2 MMUT MOAP1 MOB3B MPC2 MPHOSPH10 MPHOSPH8 MRPL11 MRPL12 MRPL16 MRPL23 MRPL33 MRPL34 MRPL4 MRPL49 MRPL58 MRPS10 MRPS11 MRPS15 MRPS16 MRPS2 MRPS27 MRPS33 MRPS34 MRPS7 MRTFB MRTO4 MSH6 MSL1 MSRB1 MST1R MSX1 MT2A MT3 MTERF3 MTERF4 MTG1 MTHFD2 MTMR14 MTNAP1 MTREX MTSS1 MTSS2 MTUS1 MUC5B MVB12B MYBL2 MYCBP MYCN MYCT1 MYL4 MYL6 MYO15B MYO6 MYOM1 N4BP2L2 NAA35 NAA50 NABP1 NACA NACAD NADSYN1 NAGK NAGLU NAIP NAP1L1 NAT1 NBEA NBPF10 NCAM1 NCAN NCAPG2 NCAPH NCBP1 NCF2 NCOA4 NDE1 NDRG1 NDUFA5 NDUFAF3 NDUFAF4 NDUFB1 NDUFB2 NDUFB3 NDUFS8 NDUFV1 NDUFV2 NEB NEK7 NELFB NELFCD NELL2 NEMP1 NENF NEO1 NET1 NEU1 NFIB NFIX NFKB2 NFKBIE NFX1 NGRN NHLRC2 NHP2 NIF3L1 NIN NINJ1 NIP7 NIPBL NIPSNAP1 NKG7 NKX3-1 NLGN1 NLGN3 NME3 NME4 NME7 NMI NOCT NOL11 NOL12 NOL3 NOL6 NOLC1 NONO NOP14 NOP56 NOSIP NOTCH1 NOTCH2 NPC2 NPEPL1 NPLOC4 NPM1 NPM3 NPTN NPTXR NR2C2 NR2F6 NR3C2 NR5A2 NR6A1 NRDC NRDE2 NREP NRIP2 NRXN1 NRXN3 NSA2 NSL1 NT5DC2 NTF3 NTM NTSR2 NUBP2 NUCB1 NUCLEOLIN NUDC NUDCD3 NUDT1 NUDT3 NUP107 NUP155 NUP210 NUP37 NUP62 NUP88 NUP93 NUSAP1 NVL NXF1 NXF3 NXPH4 NXT2 NYNRIN OBI1 OCEL1 ODC1 ODF2 OGG1 OIP5 OR10H3 OR12D3 ORAI2 ORC2 ORC5 OS9 OSBPL10 OSBPL9 OSGIN1 OVOL2 OXA1L OXLD1 OXSM OXSR1 P2RX1 P3H1 PA2G4 PACSIN2 PAFAH2 PAICS PAK1IP1 PAK3 PAK4 PAK5 PALM PAM16 PANX1 PAPOLA PAQR3 PAQR4 PARD6A PARG PARP1 PARP16 PARP2 PARVA PATZ1 PAX3 PAXBP1 PAXIP1 PBK PBLD PBRM1 PBX3 PCBP4 PCDH12 PCDH17 PCDHB6 PCDHGA3 PCK1 PCLAF PCMT1 PCNA PCOLCE PDCD11 PDCD2 PDCD6IP PDE1C PDE3B PDE4A PDE8B PDGFB PDHX PDIA2 PDIA5 PDIA6 PDK2 PDLIM1 PDLIM4 PDPN PDPR PDSS1 PDZD7 PDZD8 PDZRN3 PEBP1 PEF1 PEMT PER1 PEX12 PEX14 PEX26 PEX5 PFDN1 PFDN2 PFKFB1 PFKFB2 PFKL PFKP PFN1 PGAM1 PGK1 PGM5 PGPEP1 PHB1 PHF1 PHF21A PHF24 PHF3 PHF7 PHGDH PHKA2 PHLDA2 PI4KB PIAS3 PIAS4 PIGF PIGH PIGN PIGP PIGZ PIK3C2G PIK3C3 PIK3CA PIK3IP1 PIK3R1 PIK3R4 PIN1 PIN4 PIP5K1A PIR PITPNA PITPNB PITRM1 PJA2 PKMYT1 PKN1 PLA2G15 PLA2G4A PLA2G6 PLA2G7 PLA2R1 PLAAT3 PLAAT4 PLAT PLCH2 PLCXD1 PLEK PLEKHA5 PLEKHA6 PLEKHF1 PLEKHH3 PLEKHM1 PLIN2 PLK1 PLOD1 PLPBP PLPPR2 PLS1 PLXNA2 PLXNA3 PMPCA PNISR PNN PNO1 PNPLA4 POF1B POFUT1 POGZ POLB POLD2 POLD4 POLDIP2 POLE POLE2 POLG2 POLQ POLR1D POLR1E POLR2A POLR2B POLR2D POLR2E POLR2I POLR2L POLR3D POMP POP5 POP7 POPDC2 POU2AF1 PPA2 PPIA PPIE PPIH PPIP5K1 PPIP5K2 PPP1CA PPP1CC PPP1R12B PPP1R13B PPP1R13L PPP1R14B PPP1R26 PPP1R37 PPP1R8 PPP2R1A PPP2R2A PPP2R5B PPP2R5E PPP3CB PPP4C PPP6R2 PPP6R3 PRAF2 PRC1 PRDM1 PRDM10 PRDM13 PRDX1 PRDX3 PRDX4 PRELID3A PREP PRKAA1 PRKAB2 PRKAR2A PRKCG PRKCSH PRKCZ PRKDC PRKN PRMT1 PRMT2 PRMT2IP PRMT5 PRPF18 PRPF19 PRPF31 PRPF38B PRPF4 PRPS2 PRR5 PRR7 PRRC1 PRRC2A PRRC2B PRRG2 PRRX1 PRSS23 PRSS53 PRUNE2 PRX PSAT1 PSD3 PSEN2 PSMA1 PSMA5 PSMB1 PSMB2 PSMB4 PSMB8 PSMD13 PSMD14 PSMD2 PSMD4 PSMD5 PSMD8 PSME1 PSME3 PSME4 PSMG1 PTBP3 PTDSS1 PTDSS2 PTGDR PTGIS PTH1R PTP4A2 PTPN12 PTPN2 PTPN4 PTPRF PTPRH PTPRK PTPRO PTPRT PTRH2 PTTG1 PUF60 PUM2 PUM3 PURA PUS1 PUS7 PUS7L PXDC1 PXN PYCR1 QTGAL R3HCC1 R3HCC1L R3HDM1 R3HDM2 RAB11A RAB11FIP2 RAB13 RAB14 RAB15 RAB1A RAB1B RAB23 RAB25 RAB33A RAB5IF RABGGTB RABL3 RACGAP1 RAD1 RAD23B RAD52 RAD54L RAE1 RAF1 RAMP2 RANGAP1 RAP1GAP RAP1GDS1 RAPGEF5 RAPSN RARA RARS1 RASA4 RASAL2 RASSF8 RBBP4 RBFOX2 RBL1 RBM10 RBM14 RBM28 RBM42 RBPJ RBX1 RCBTB2 RCHY1 RCN1 RCN2 RDH5 RECQL REEP4 RELB REPIN1 RER1 RERGL REST RETREG3 RETSAT REV1 REXO4 RFC3 RFC4 RFK RFTN1 RFXANK RGCC RGP1 RHCE RHEB RHOA RHOC RHOF RIBC2 RIC3 RIMS2 RIOX2 RIPOR2 RIT1 RITA1 RLIG1 RNASE1 RNASET2 RND3 RNF103 RNF122 RNF13 RNF141 RNF25 RNMT RNPS1 RO60 ROM1 RP2 RPA1 RPA4 RPAP2 RPIA RPL12 RPL14 RPL15 RPL17 RPL18 RPL22 RPL23A RPL27A RPL28 RPL31 RPL32 RPL34 RPL35 RPL36 RPL37A RPL41 RPLP0 RPLP1 RPLP2 RPN1 RPP30 RPP38 RPP40 RPS13 RPS14 RPS15A RPS16 RPS19 RPS21 RPS23 RPS25 RPS3 RPS3A RPS4X RPS4Y1 RPS6 RPS6KA1 RPS6KA6 RPS6KB1 RPS6KB2 RPS7 RPS8 RRAGA RRAGD RRBP1 RRM1 RRM2 RRP1 RRP15 RRP1B RSAD1 RSBN1 RSL24D1 RSPH14 RSRC2 RTN1 RTRAF RUNDC3B RUNX1T1 RUNX2 RUSF1 RUVBL1 RXYLT1 RYR3 S100A11 S100A5 S100A6 S100P S1PR1 S1PR5 SAC3D1 SACS SAFB SAMHD1 SAMM50 SAP30 SAP30L SAR1A SARDH SAXO6 SBSPON SCAF4 SCAF8 SCAMP2 SCAMP4 SCAMP5 SCAND1 SCARA3 SCGB1D2 SCML1 SCNM1 SCO2 SCPEP1 SCRG1 SDC1 SDF2 SDF2L1 SDHAF1 SDHB SDR39U1 SEC11A SEC13 SEC14L5 SEC22A SEC23A SEC23IP SEC24D SEC31A SEC61A1 SECISBP2L SELENOT SELPLG SENP3 SEPHS2 SERBP1 SERINC3 SERPINB1 SERPINB13 SERPINB6 SERTAD2 SETD2 SETDB1 SETMAR SF1 SF3B1 SF3B3 SF3B4 SFI1 SFMBT1 SFPQ SFRP5 SGCB SGK1 SGPL1 SGSM2 SH2D1A SH3BGRL3 SH3GL1 SH3GLB1 SH3PXD2A SH3TC2 SHANK2 SHC1 SHFL SHMT1 SHMT2 SHOC2 SIAH1 SIAH2 SIGIRR SIGLEC9 SIKE1 SIRT4 SIT1 SIVA1 SKIC2 SKP1 SKP2 SLAMF1 SLC13A3 SLC19A2 SLC1A3 SLC22A5 SLC24A2 SLC25A16 SLC25A3 SLC25A44 SLC25A46 SLC25A5 SLC25A6 SLC26A4 SLC27A2 SLC27A5 SLC29A1 SLC2A11 SLC2A4RG SLC30A9 SLC35A2 SLC35B1 SLC35C1 SLC35D2 SLC35E1 SLC35E2B SLC35H1 SLC38A6 SLC39A4 SLC48A1 SLC4A3 SLC4A8 SLC52A1 SLC61A1 SLC6A13 SLC6A14 SLC6A15 SLC6A8 SLC7A1 SLC7A8 SLC8A1 SLIRP SLIT2 SLITRK3 SLK SMAD2 SMARCA1 SMARCA4 SMARCD1 SMARCD2 SMARCE1 SMC2 SMC4 SMC5 SMG9 SMPDL3B SMS SMTN SNAPC2 SNCAIP SND1 SNF8 SNRNP25 SNRNP40 SNRPB2 SNRPF SNRPG SNUPN SNW1 SNX11 SNX16 SNX27 SNX7 SOAT1 SOBP SOCS3 SOCS6 SOCS7 SON SORBS1 SORL1 SOX13 SOX3 SOX4 SP140 SP3 SP4 SPAG1 SPARCL1 SPATA20 SPDL1 SPEG SPG21 SPON2 SPOUT1 SPR SPRY1 SPRYD7 SPSB3 SPTAN1 SPTBN2 SPTBN4 SPTLC1 SPTLC2 SQSTM1 SRM SRP54 SRRM1 SRSF11 SRSF3 SRSF4 SRSF5 SSBP1 SSR1 SSR2 SSX2IP ST14 ST3GAL4 ST8SIA3 STAM2 STAMBP STARD5 STARD8 STAT2 STIL STIM1 STK10 STK17A STK24 STK3 STMN1 STMN2 STMN3 STN1 STOML1 STOML2 STUB1 STX16 STXBP5L STYK1 SUCLG1 SUCLG2 SUMO1 SUOX SUPT16H SUPT20H SUPT5H SUPV3L1 SUSD6 SUV39H1 SUZ12 SWAP70 SYF2 SYMPK SYNCRIP SYNJ2BP SYNRG SYP SYT1 SYT5 TAB2 TAC1 TACC2 TACC3 TACO1 TADA3 TAF1C TAF4 TAF4B TAF7 TAGLN TAGLN2 TAPBP TARBP2 TARS2 TAS2R16 TASOR2 TAX1BP1 TAX1BP3 TBC1D10B TBC1D12 TBC1D17 TBC1D2 TBC1D5 TBC1D8B TBCB TBCD TBL1X TBL1XR1 TBL2 TBP TBPL1 TBR1 TBX19 TBX3 TBXAS1 TCAF1 TCEAL9 TCERG1 TCF12 TCF4 TCFL5 TDP1 TEAD1 TECPR2 TEFM TENT4A TERF2 TES TESC TEX261 TEX264 TFAP2A TFAP2C TFB2M TFCP2L1 TFDP1 TFPI TFR2 TGFBI TGM3 THADA THBS3 THBS4 THEMIS2 THUMPD2 THYN1 TIAL1 TIMM13 TIMM17A TIMP3 TIMP4 TINAGL1 TIPARP TIPIN TJAP1 TK1 TLE3 TLK1 TM2D3 TM9SF2 TM9SF3 TMBIM6 TMC5 TMCC1 TMCO1 TMED2 TMEFF1 TMEM109 TMEM11 TMEM127 TMEM14A TMEM151B TMEM160 TMEM176B TMEM177 TMEM222 TMEM243 TMEM258 TMEM38B TMEM50B TMEM59L TMEM80 TMEM87A TMEM8B TMEM97 TMF1 TMOD1 TMPO TMPRSS4 TNFAIP8 TNFRSF10D TNFRSF11A TNFRSF4 TNFSF10 TNFSF14 TNFSF15 TNFSF8 TNKS TNPO3 TOE1 TOMM34 TOMM40 TOP2A TOP2B TOP3A TOPBP1 TOR1B TOX4 TP53 TP73 TPCN1 TPGS2 TPI1 TPM1 TPMT TPR TPRKB TPSAB1 TRA2B TRAF1 TRAF2 TRAM2 TRANK1 TRAPPC3 TRAPPC6A TREM2 TRIB3 TRIM24 TRIM26 TRIM28 TRIM32 TRIM33 TRIM36 TRIM45 TRIP13 TRMT112 TRMT61A TRMU TRO TRPC4 TRPC6 TRPM2 TSC22D2 TSC22D4 TSEN34 TSKU TSNAX TSPAN15 TSPAN3 TSPAN4 TSPAN6 TSR1 TST TTC1 TTC31 TTLL1 TTLL3 TTLL7 TTN TUBA1B TUBB TUBB4A TUBB4B TUBG1 TUFM TUFT1 TUG1 TULP4 TVP23B TWF1 TXLNA TXNL4A TXNRD1 TXNRD3 TYMP TYMS TYRO3 TYROBP UAP1 UBAC1 UBAP2L UBE2A UBE2C UBE2D2 UBE2E1 UBE2I UBE2S UBE2V2 UBE3A UBE3C UBR2 UCHL1 UCHL5 UCKL1 UCP3 UFM1 UGCG UGDH UGGT2 ULK1 UNC119B UNC13A UNG UPB1 UPF1 UPF3B UQCR10 UQCRC2 UQCRFS1 URM1 UROS USF2 USP1 USP19 USP33 USP48 USP5 USP8 UTP14A UTP25 UXT VAMP3 VAPA VAPB VASH1 VAT1 VAV1 VBP1 VCP VCPIP1 VDAC1 VDAC2 VEGFA VEZF1 VIL1 VIM VIP VNN1 VPS26A VPS35 VPS37B VPS4A VPS53 VPS54 VPS72 VRK1 VSIG4 VSTM4 VWA8 VWF WAC WARS1 WASHC3 WASHC4 WASHC5 WBP1L WBP4 WDHD1 WDR1 WDR12 WDR19 WDR44 WDR45 WDR48 WDR59 WDR6 WDR74 WDR77 WDR82 WTAP XK XPO1 XPO6 YARS1 YBX1 YBX3 YIF1A YIPF3 YIPF4 YJU2 YKT6 YLPM1 YME1L1 YRDC YTHDF2 YTHDF3 YWHAZ YY1AP1 ZBED4 ZBED5 ZBTB10 ZBTB17 ZBTB7B ZC2HC1A ZC3H11A ZC3H13 ZC3H4 ZC3HAV1 ZCCHC24 ZDHHC4 ZDHHC6 ZDHHC7 ZFAND5 ZFHX2 ZFP2 ZFP36 ZFP36L1 ZFP64 ZFPM2 ZFR ZFTRAF1 ZHX3 ZKSCAN3 ZMIZ2 ZMYM1 ZMYM3 ZNF142 ZNF146 ZNF148 ZNF174 ZNF180 ZNF185 ZNF200 ZNF215 ZNF217 ZNF226 ZNF236 ZNF250 ZNF273 ZNF276 ZNF282 ZNF331 ZNF34 ZNF354A ZNF385D ZNF391 ZNF529 ZNF576 ZNF593 ZNF646 ZNF654 ZNF675 ZNF75D ZNF821 ZNF84 ZNHIT3 ZNHIT6 ZSCAN16 ZSCAN32 ZSWIM1 ZWINT ZYX
